Paper: PMC5715387
Source: Rummagene, which extracts columns of genes from supplementary tables. Genes are given as human symbols even where the study used another organism, and not in the table's order.

Column: fnagi-09-00366.nxml--Antibody
Caption: Table **2**  Primary antibodies used in the studySIRT1SIRT2SIRT3SIRT4SIRT5SIRT6SIRT7Tubulin
Genes (7): SIRT1, SIRT2, SIRT3, SIRT4, SIRT5, SIRT6, SIRT7
